Paper: PMC7388336
Gene lists read by software from the paper's tables and supplementary files (Rummagene). Names were converted to human gene symbols, whatever the organism studied; row order is not kept.

Column: mmc1.xlsx-Sheet1-Unnamed_1
Caption: Multimedia component 1a
Genes (75): GNAS, DAXX, STAG3, AIRE, NASP, POLR2B, RORC, PABPC1, MCM2, KPNB1, LRP1, IPO7, REL, TOP2A, CYP11A1, POR, CCNT1, DDX5, SUPT16H, ARMC5, RAD21, NOP56, PTPN11, IL17RA, IL2RA, RANBP9, POMC, TAF5L, MSH6, VDR, TG, HSD17B4, STAT1, SOCS4, BRD4, MCM5, PARP1, CYP2R1, HSD3B2, PTPN22, IFIH1, GRIK4, EWSR1, SNRPB, GDF9, DUSP12, TXNRD2, GRIN3B, MACF1, STAT6, MSH2, MYBBP1A, NFATC3, EP300, DOCK8, HIF1A, TSHR, STAR, WASHC5, XPO1, CLEC16A, PGM3, DNASE1, CLDN3, LMNB1, CTLA4, RUVBL2, HIPK2, PDE11A, TRAF3IP2, CHD6, PEX5, CCNT2, GEMIN5, LMNA
